Paper: PMC7793627 (part 2 of 2)
Source: Rummagene, which extracts columns of genes from supplementary tables. Genes are given as human symbols even where the study used another organism, and not in the table's order.

Column: elife-60191-fig3-data3.xlsx-Sheet1-HGNC
Caption: for the 4A and VP16 HBM mutants (Figure 3D, Figure 3—figure supplement 1D and **Figure 3—source data 3**)  Ramos 4A and VP16 host cell factor (HCF)–1-binding motif 24 hr RNA-Seq shared significant changes
Genes (1751): NAA35, HMGB2, SLC25A46, CBX6, MAST4, CRYBG1, DPY19L2, ZNF100, MBNL1, ZDHHC14, H4C8, RRP1B, RRP15, PLCG2, WDR36, DIP2C, PPP1R16B, PSMC1, MED13, BIN2, NARS1, LRP11, CELSR1, ZNF324, DNAJC11, MRPS31, GADD45GIP1, SULT1A1, ERC1, DPH2, SAMM50, STX3, MPP7, ZEB1, NFATC3, CARD11, LAT2, XRCC3, TMEM135, MORC3, SGK1, PLCXD3, DDX56, CHD1, FLOT1, NKIRAS2, EMC1, THAP4, B3GLCT, TAS1R3, CDC20, SMAD6, AHDC1, LAP3, GCAT, TJP2, IPO11, SHLD2, MXD4, SNN, RAC1, NCOA3, PKIG, KIF24, OCIAD1, RRP9, CLEC2D, CTNNB1, GABPB2, COQ5, BTG2, DMXL1, ENTPD1, GRK6, CYTH4, RUVBL2, ICE1, RBM19, PBRM1, SOX4, USP7, MYL6, SYNE2, ZNF630, PFKP, FADS2, STOX2, FAM156B, ARHGEF3, PPP1R15A, PRKCE, RCBTB2, TAF12, HMOX2, ZSCAN12, SEL1L, SPIB, SLC25A19, UAP1, HDLBP, H2AC15, CLK2, PNP, TMED4, PNO1, NFKBIA, NBPF14, UBE2S, CLPB, CREB5, ITPKB, TNFRSF1B, RIPOR2, MGST3, AFF2, HK1, HIGD1A, RGS8, CXXC1, UBE2J1, HRK, POFUT4, CHST11, PACS2, MFGE8, DNMBP, CTPS1, ASXL1, GRB2, KLHL3, VPS8, TSC22D3, SOBP, ZFYVE9, TRAF5, AP1S3, SUSD1, IRAK2, ZNF350, SSBP1, NCKAP1L, SMS, OSBPL9, RMND5A, RBPJ, ANAPC1, ARL4A, TTC19, STK24, S1PR2, LSG1, FIRRM, CYP2R1, MFN2, KCNN3, TFDP2, LBH, KHDRBS2, MKNK1, EHD1, TOMM40, BCL2L1, POU4F1, SLC38A1, OFD1, SCD5, RAB1A, LRP4, WDR12, MIX23, SLC41A2, RPN2, SIKE1, CSNK2A1, GGA2, MAN1A1, SPRY1, PTBP2, ALPK3, ANO9, GPCPD1, BTK, PTPN7, RNASET2, ITGA3, SAMD9, TIMCC, LMAN2, SMN2, SEPTIN11, TRO, C4orf36, FAM53B, STS, PGAM5, TMED8, FAM78A, HMCN1, SPCS2, PATJ, GIT1, ZBTB7B, FARSA, H3C14, KIF3A, REXO5, TMEM131L, URB1, PLXNA1, ZFYVE26, CCDC86, BLTP1, ZKSCAN7, IRF8, EARS2, SLC2A6, CKAP4, SEMA4A, PKM, TDRKH, CD164, GPR157, AFMID, NR3C1, UBE2G2, DOCK8, MARS1, EPB41, CARS2, ARMCX6, MEGF11, KIAA0040, PBK, EIF4A2, ZNF875, AIF1, UROS, NOC4L, AIFM2, ZNF268, TDRD7, STARD9, SMAD5, BLVRB, ACSF3, MAN2A2, ATP6V1F, GABBR1, ICAM5, H2AC18, UBQLN1, ATP1B1, SYTL1, SETX, ACAT1, TMSB10, PIK3CA, CKMT1B, GNB4, ABCF2, ARAP2, ZNF468, ARPC1B, DENND5B, ID4, PPP1R12B, CBS, FASTKD1, TMEM120B, SHOC2, ABCA1, H1-3, EEF2K, SLC23A2, FCHSD1, DPM2, GFM1, METAP2, DPH5, ZNF302, CRTC3, MPRIP, USP46, POLR2H, ZMPSTE24, RARS1, SND1, CD46, LTV1, STOM, NUP43, IARS2, GINS2, ESYT3, CYP51A1, STK33, LDLR, SMIM20, SLC2A1, DHFR, MYBL1, ABCD2, ENDOV, HEATR1, BMS1, KHDRBS3, SERPINB1, SLC35B4, RUBCN, RRAS2, NDUFV1, SLC2A9, GRK2, TOX, DDX50, LRRC32, EIF2AK2, CENPM, MYH10, RGS13, TRIP12, ZNF347, NARF, XBP1, DNAAF9, FAM193A, TMEM14C, LPXN, QTRT1, PARP1, CEP295, H3C13, FER, H3C1, PHB2, TRMT13, TMSB4X, ZNF518B, GAREM1, FOXO3, PLAGL2, ANKRD10, QRSL1, OXCT1, CAPN1, SUPV3L1, P3H1, NME4, SH2D1A, HDAC1, EVC2, CNN2, ZNHIT6, PPIH, CCNI2, FAM216A, DLG1, NOL8, ZNF45, M6PR, PSMB5, CA8, CNOT12, TXNDC11, SMAD1, DEPTOR, TXNIP, RABGAP1L, LAS1L, TTC39C, ILF2, ATP1A3, TNFRSF8, CIZ1, MEN1, CAMP, CHD2, SSX2IP, VPS13A, LARS2, APOL3, GSTP1, MGST2, KIF2A, HELZ2, PMPCA, ZNF322, KIF21B, SPTLC2, SPR, CMSS1, BIK, H2AC16, EXOC2, PIK3C2A, TINF2, PDPR, SMIM11, H4C2, SQLE, CSRP1, TLL2, AGMAT, RRM2, KLHDC10, SLBP, IMP4, CYP27B1, CCDC112, OCIAD2, GPAT4, TRMT61B, UQCC1, HM13, H4C9, INTS4, PXN, PDE4B, ZFAND2B, ITSN2, EIF5B, HSD17B11, HGSNAT, BTN3A3, MRPS7, SPNS3, AGO4, TNFRSF21, NET1, ZNF598, NMI, C8orf33, CD99L2, PTK2B, SLC8B1, YPEL1, ABCF3, OAS2, EIF2S1, TEC, HLA-DOA, TMX4, DMTF1, SLC38A5, RSAD1, CHI3L2, ZHX2, PHF14, IMPA2, RASA4, MAX, MFAP1, ZNF543, LTA, JMY, MLLT3, UFSP2, SLC19A1, ADCY9, SSBP3, EHMT1, RNF168, CPAP, GEN1, FRYL, NIN, RSU1, ZNF639, PES1, TK1, CLEC17A, PITX2, ITGAV, DOP1A, PDXDC1, MTHFD2, DTX1, CDKAL1, PELP1, SSR4, BACH2, APC2, SLC16A10, BMPR2, DCAF13, RPL31, AP4E1, MAD1L1, PPIA, IGF1R, MAP2K6, ACADVL, CDKL1, PDE4D, SRRD, GCNT1, ALG3, MLLT6, HES1, WHAMM, ATM, EIF2B5, COMMD4, CLSTN3, PLIN3, GPX4, CNST, YEATS2, ITGAL, SPECC1, C9orf40, NUP62CL, SUCLA2, H2BC18, MOXD1, MRPL45, GYPC, KIFAP3, NBR1, FGD6, DBI, UBE2H, CASZ1, ETFA, TSR1, SUB1, ECI1, ARPP21, OS9, PDCD11, HSPG2, MRPL57, DGKI, PCYOX1L, VASH2, STYK1, E2F1, ZC3H14, USP13, RAPGEF2, FTL, TCF20, LPP, INPP5B, PSMC3, TRIAP1, STK17B, LETMD1, IKZF2, PRKCQ, ZNF22, PAQR8, APOL2, DGLUCY, PTPRG, ILRUN, CRACD, REXO4, MRPS23, APOBEC3D, KLHL6, SLC4A11, NT5C3B, CD79B, CHST15, FANCD2, CREG1, GNE, HEMGN, SPRED2, RNF121, MAP1A, TSPAN14, SUMF1, CLASRP, DERA, SNRPD3, RIC1, DESI2, PCGF3, MVD, LDLRAD4, ABHD17C, TRABD, DYNC2I2, RNF149, SCRN1, IRAG2, AICDA, TSN, PIK3CG, H3C12, RAP1B, CYB5R4, RTL10, TIMM50, HLA-F, NAA50, GTF2A1, LOXL2, WDR35, SERP1, ATXN7L1, SLC25A43, TTC24, SERINC2, H2BC4, UBXN2A, ZPR1, DDX23, SPATA13, AGGF1, SH2D3A, GFI1, LNPEP, NSDHL, STXBP6, BNIP3L, UCHL3, ARL6, HBEGF, ACSL1, SCFD2, LFNG, MGAT3, ZNF714, H2AC12, REEP5, CCT6A, TRIM8, SMAD2, MAB21L1, FAM81A, TNFSF8, DKC1, H1-5, RUFY3, ICA1L, IL2RA, YWHAQ, DUSP10, PRXL2C, BCL6, SCARB1, FADS3, DOK4, IVD, PTK2, SMAD7, C2CD2, SLC71A2, MAPRE2, PCIF1, ANLN, FKBP2, TUBA1A, SERINC5, NGDN, PTAFR, BATF, MESD, EIF3H, PPP1R15B, CBR1, SOX5, H3C15, EBPL, ACAA2, TASOR2, COPZ1, H3C4, LRPPRC, EIF3B, PSME3, VWC2, CASP4, HS6ST1, H3C2, PSME1, JADE1, CD86, BICD2, ADM2, SLC5A5, SAMD4A, MPZL1, CORO6, ZNF84, ALCAM, SLC30A6, DGKD, B4GALT6, GAREM2, PSME2, DYRK1A, NAA15, DLG2, SNX30, CCT3, SIT1, SYTL2, SAFB2, COQ4, AHCTF1, TNFRSF14, USP5, ATP2A2, DDI2, TRPV2, VCL, SPON2, ATP5MC1, NDE1, ZC3HC1, PDK2, ARHGAP27, PREPL, FH, MRS2, ADAM15, IL7R, ZNF544, MAFK, NCBP1, FRK, TXNRD1, GALNT10, COA1, DNAJC15, PLAC8, SPINDOC, RBL1, NOS3, SF3A3, ZBTB8A, ZNF860, C9orf78, ENTPD4, MARS2, ZNF827, SIRAL2, SNRPF, JAML, MX2, MYO5A, BDH1, UVRAG, OVOL2, ELOVL6, TUBB4B, ACO1, TENM1, COTL1, RTKN2, UNC13C, UCHL1, UBAC2, PCDHGB4, CRLS1, PAG1, NKX6-3, ZNF329, CD74, CARMIL2, PPP2R1B, DHX37, IL4R, LSM7, ENDOG, HLA-DPA1, TSPAN33, PSEN2, UNC5C, HELQ, PMEPA1, ZNF180, MTRR, FARP2, CLNS1A, CENPU, GAMT, ESCO1, POLR1G, KLHL18, SMN1, ORC6, SELENON, KNOP1, RAB39B, NUDCD1, ZNF256, MCL1, FURIN, ACKR4, RPS6KB1, LACC1, TUBA4A, ARHGEF2, EZH1, ALDH18A1, PRC1, HLTF, FNIP1, BNIP3, SOCS1, EPSTI1, STARD7, SPEF2, SETD6, PPP1R18, ALDOC, PARD6B, NPTX1, BID, TSC1, GALNT2, HSD17B7, FAM156A, CFLAR, NDUFB7, CUX2, PUM3, MRM1, PRDM11, NACC1, MACF1, MAG, LBR, TAPBPL, CCDC171, NOL10, LAMP2, TRIM7, ZNF121, HSPA4L, IFNAR1, CORO1A, RRBP1, NUCB2, PLAA, PRKCSH, PPARA, CD38, ATP6V1G1, PGD, HLA-DPB1, TBC1D4, LRIG3, HSP90B1, MYBL2, ARHGAP25, MFHAS1, SORD, TCTN3, FGR, AMFR, NEK6, EFTUD2, LTB, H2AC11, NSF, FGF12, MAPK11, MTRF1, EIF4G2, RAP1GDS1, HMGCS1, TBC1D1, LIMA1, PLA2G12A, USP6NL, UTP15, FAM20B, POLR2F, GARRE1, NAPSA, NEURL4, FAM50A, SPTAN1, DUS3L, SYK, VPS36, PRXL2A, SPINT1, SPTBN1, FGD2, LARGE2, ECI2, LSM14A, SESN1, APOBEC3C, FBXL14, HGS, FASTKD2, DEPDC1, MVK, RBM43, GIMAP2, S100PBP, CD53, MIPEP, SMTN, CDK14, PNPLA8, HSPBP1, TCP11L2, PROSER2, PUS7, UBFD1, YWHAB, SCOC, STMN1, PTGES2, JAK1, NDUFV3, CDK6, ARID5B, LPIN1, TPD52, QKI, JUNB, KAT2B, XYLT2, HERC3, NSUN6, MRPS6, PTPN18, PCDH9, SEPHS1, CXCR4, RGS14, GIMAP6, DNAJA3, PHLPP2, RYBP, ISOC2, RNF122, TACC1, RHEB, SNAPC3, CEBPZ, CTNNAL1, ATG4C, BRI3BP, NANP, UGP2, AP1B1, STK4, NT5C3A, NCKAP5L, DPYD, ABHD17B, PHTF2, PPM1E, WDR73, KLHL21, LIPA, AFF1, RBM38, FAABTP, PPFIA4, RGCC, GFOD1, DUT, HTATSF1, FOXP1, GASK1B, NENF, TTC7A, BUD23, PRMT5, SLC3A2, SLC9A9, TYW1, GINS3, BMP6, PSMD6, VAV1, VPS13B, E2F2, H2AC14, SACS, ZNF254, GRAMD4, EXOSC5, BCAT1, RAB30, LRATD2, ERGIC1, ZBTB2, GBE1, DENND2C, ABCG1, MAP4K4, SLC67A1, TSPAN17, ATPAF1, MTX1, GBA1, LASP1, RUNDC1, GPT2, PHAX, C1orf216, LDLRAP1, ENTPD6, TAPT1, RIOK2, RFTN1, RPGRIP1L, NOC2L, TRAM2, MDN1, BMP7, ZCCHC4, FRMD6, CKMT1A, CHID1, CBX4, GNL2, CYP2U1, TRAF1, AEBP1, COMMD3, BDP1, NCF4, ZNF253, HECTD3, PTPRE, SLC39A3, RSL1D1, SMIM10, INTS6, POLR3A, SCMH1, WEE1, SLC4A10, PIM1, CD19, P2RY8, VPREB3, B4GALT3, BORA, AMZ2, PEA15, RASSF6, ZNF713, NOTCH2, PWP1, SLC25A4, RASGRP3, AARS2, HEBP2, EBP, TRIM14, SLC9A7, ARHGAP9, YJU2B, E2F4, COL9A2, GJC1, KLHL24, TERF2, CHD3, DST, PDZRN4, PDGFD, RPL18, BCCIP, CARMIL1, CRIM1, FERMT3, OAT, DPH1, FKBP3, TARS3, ATXN2L, MECR, ATP2B1, GPD2, PIM2, TNPO1, HEG1, SEC13, GOPC, CCDC25, P2RX5, ZNG1B, TSPO, PACSIN1, RP9, CCDC144A, H2BC7, HGH1, ZC3H8, RASSF2, PAQR6, DGAT2, NSUN5, TMEM144, TRIM44, CCDC69, PRPS1, ELP2, LZTS1, MINPP1, ZFP82, OST4, LRRC14B, EIF4EBP1, ULBP3, VAC14, SPINT2, NUGGC, LAMTOR5, PGPEP1, XPNPEP3, RPF2, MRPS35, TFAM, EMC10, PNKD, RUVBL1, LRRC8D, CLPTM1L, RCOR1, LYAR, RPUSD2, AIRIM, ATF7IP, CHCHD4, GABARAPL1, PRKCA, CHMP2A, SLC8A1, VAV2, LTBP1, DYNC1H1, RPL38, CFL2, RNF145, ESR1, CASP7, IST1, IFI35, CDK13, EML6, METTL3, ERO1B, RDX, OGFRL1, BMI1, NLRP1, P4HB, ARFGAP3, SYNE1, APBB1IP, ZNF814, PAXIP1, PPM1K, MRPS17, CNR1, RRP12, RELL1, H2AZ2, BEST3, ENDOD1, DPYSL2, SELENOT, RAP1A, SEMA4D, IRS1, KLF13, APAF1, XPO6, ECE2, KCNK12, AHR, CSF2RB, SETBP1, QSOX1, CNOT2, KHNYN, ICAM3, TMEM9, GALNT6, MAPDA, TMEM230, FUNDC2, B3GNT2, MRPS11, PYHIN1, TRAF4, SUOX, EIF2B2, NOM1, SNRNP40, TCTA, CLCN4, SLC35E3, GNL3, TPR, CSTF3, COMT, RGS3, SERBP1, PIK3CD, MGST1, PRPS2, CDC42BPG, APBB1, UBE2L6, MYO1D, PDE3B, VNN2, MRPL27, HMGN2, SLC7A11, SIGLEC10, CEMIP2, CD81, CIITA, WDFY1, FBXO30, TRIB3, SLC31A1, SLC44A1, SLC25A29, BCAR1, PNRC1, ARHGEF9, SLC30A4, COBLL1, PSMB6, TMEM243, C2orf76, LMO7, OPA1, FBL, KCNMB3, TRMT6, PLEKHF1, TBL3, TMEM87B, BSPRY, TET1, EIF2AK3, EDEM2, CLCN6, FBXW8, CGN, AAR2, TIFA, FOXN4, KANK2, HLA-DRA, SNX22, DDX49, RAC2, CHEK2, BCAR3, TNNT1, ANKRD28, LRRC47, ST7, TBC1D7, PLCL2, ZXDB, SGPP1, TOP2B, BTN3A1, APOBEC3B, CNDP2, ZFAND4, KIF3C, SP140, MPC1, EIF2AK4, TCF3, SIAH2, FAIM, DUSP22, WDR3, SSR3, PLEKHB2, CREB3L2, BLK, SESN2, HSD17B12, JUP, PTK7, RPL10, SMARCB1, WDR18, ZMIZ1, PFAS, UTRN, RELB, STAG2, RALBP1, H2BC8, CNKSR2, JADE3, ANKRD13B, DDX54, MTCL1, MTMR6, ENPP5, OPTN, MOAP1, AKAP13, FTO, ATP13A3, GON7, KPNA2, FAM124A, GNAZ, NKX3-1, DDX10, PCBD1, INSR, FAAP100, BUB1, VDAC1, GMFB, EEIG1, BRSK1, RAB8B, PHF3, EPS8L2, BLTP2, MAP3K13, BHLHA15, SSH2, CYCS, ACSS1, HYCC1, KCTD3, H2AC6, PRKX, NOL6, UBA7, ANKRD13A, SLC7A3, CAMKK2, MME, CTU2, CES3, OSBP2, CBX5, WARS1, BCL7A, SART1, TTLL12, PLEKHG1, SDAD1, APOBEC3G, AP2A2, PTPDC1, RAPGEF5, ZNF695, MIB1, SSBP4, TTYH3, SOX13, ECE1, CPLANE1, ASB13, DUS4L, CLIC4, SPATA20, FZD5, MTX3, MCOLN2, H2AC4, HPS4, LRRC20, FRRS1, WASHC5, FOXJ2, H1-4, RIT1, CFAP251, CLGN, SLC15A4, PITPNM2, RBM18, EPB41L5, SURF6, RASL10A, WDR19, H2BC15, H4C5, ABCA7, SERPINB9, DDX51, MPZ, SNX5, CERK, ATXN7L3B, POLDIP3, PABPC4, NOMO2, IDH2, TMEM97, H2BC26, PINX1, JAZF1, ZAP70, PPIP5K1, SHISA5, PARP12, MAVS, SIX1, GCC2, TTF2, EMC9, RASGRP1, ENTR1, H3C11, MRI1, ACSS2, DEGS2, FNBP1, CADPS, HSPB1, OSR2, TMCO4, PFKFB3, ZNF486, GNPNAT1, CTNND1, NLGN4X, H2BC21, PRDX5, RAVER2, C12orf76, CRYBG3, ASB2, SREBF2, PHB1, GLCCI1, TGIF2, TSKU, SESTD1, PELI1, DHX30, MAN2A1, PRPF19, ZXDA, USP27X, CXXC5, UBXN11, SBDS, CEP68, RPS5, POLR1A, PPM1A, GPM6A, STAT5A, ATP13A2, GUF1, NR1D2, DOCK9, TIMM23, ABRAXAS1, NAT10, MZB1, ST8SIA1, MRPL11, EDEM3, TRIB1, KCTD7, SLC43A2, POLR3E, SMO, NUP58, CPD, RIPOR3, PDE9A, HAPSTR1, UTP20, TRANK1, SMIM30, BICD1, GM2A, ABLIM1, RPL27, LIMS1, FLAD1, ARHGEF6, TRMT61A, TSPAN3, PRELID3A, INF2, ZNF333, H2BC17, POLR1F, HPDL, ERI3, WNT6, SEC11C, ACVR2B, ZNF75A, HLA-DMA, EPOP, EIF4EBP2, DNAJC6, ATP6V0B, TP53BP1, DCAF17, S1PR4, CPEB4, DDOST, NLRP7, ACIN1, ID1, PGM2L1, ASAP3, PFDN6, AKAP11, PNMA8B, DCUN1D5, OXSR1, ERG28, P4HA2, STK38L, ZNG1A, IDH3B, ARL9, LAX1, PGM3, ZC3H12D, CAMSAP2, NSUN7, C1orf122, YY1, PCYT2, H2AC21, G3BP1, SARM1, NSA2, KLHL23, SLC7A5, PRCP, ZNF275, MMS19, PIGM, KIAA0930, MEAK7, DDB1, MBD2, ARHGAP21, GRN, HDAC6, NIPA1, SNTB1, LMO3, GPR85, CPNE2, H2BC12, MAST2, MPV17, HMCES, PTPRC, H2AC25, H2BC11, ARF1, DNMT3B, CDC37, NDFIP1, ENC1, PAPSS1, MEST, PIGG, ANXA2R, CYTH1, HMGB1, H1-2, AP2M1, CLTB, TMTC4, MKS1, MRFAP1L1, GAS2L3, EMB, TLN2, ERBIN, SHFL, FOXN3, APBB2, MAGI3, OPRL1, RALGPS2, PNPT1, CORO1C, SPSB1, NOMO3, ACTG1, TWNK, EDRF1, NPC2, DAB2IP, ZNF320, FARS2, HDAC5, PER2, CDC6, LDAF1, GPRIN3, MYB, PLEKHO1, WNT10A, DGKA, TECPR1, ENAH, PRMT2, ABHD14B, DHX33, SLC35G1, HPCAL1, SPOCK2, CSNK1G3, USP53, P2RY10, CTNNA2, DDX19A, NOP9, FAM111A, ARL15, SUMO2, NUFIP1, SSBP2, NUB1, APOL6, NADSYN1, NLE1, MACC1, MDM2, SLC37A3, RASSF5, CD82, CEP131, DENND1B, BRAT1, SBF2, MYO1E, PTEN, TGFBR2, GSPT1, EIF3G, RFX5, KDM2A, ADD3, BUB1B, BZW2, FGFR1, MRPS15, SLC12A9, DCK, CD180, ZSCAN18, CD59, SETD1B, PRKACB, FTSJ1, GRB7, MSH6, MSN, MRPS12, IFT57, LYN, IL10RA, GPX1, VPS35, UBE2E2, TRMT1, VEZT, TUBB2A, TIMM10, ARHGAP23, SPATS2, CNBP, ADAM23, MOB3C, NOMO1, PHGDH, CD2BP2, API5, CEP70, H2AC8, SHISA8, GTF2H3, ATL2, TMC8, REC8, TPM4, MSANTD4, NHP2, N4BP2L2, MRPL32, POLE3, HEATR6, UBE2D2, HNRNPA1L2, TNFRSF10D, FTSJ3, ELAPOR1, TBC1D2B, FSD1, CDK18, ZNG1F, HTATIP2, ZDBF2, CTTN, RPAIN, RNF144B, PFKM, SKIL, CIBAR2, CAPZA1, TRAF3IP3, TNFAIP2, RAP1GAP2, KCNJ2, KCNMB4, GATAD1, SETDB2, CAB39L, ST3GAL1, EEPD1, POLR2E, ZNG1E, IL10RB, ZNF707, SEL1L3, ZNF496, GNPTAB, CPNE3, H4C13, EOGT, CNGB3, CEP152, PLEKHA6, ZNF550, SBF1, EIF2B1, TTC27, RPL7L1, THOC1, PSMC4
